Paper: PMC3718740
Source: Rummagene, which extracts columns of genes from supplementary tables. Genes are given as human symbols even where the study used another organism, and not in the table's order.

Column: pone.0070554.s004.docx-0-Gene_Symbol
Caption: lines identified a number of genes whose expression is upregulated in Eos-responsive cell lines (**Table S2**)  Genes overexpressed in Eos-responsive MM cell lines compared to in Eos-nonresponsive cell lines based on gene expression profiling data. (DOCX)  Click here for additional data file
Genes (6): TIMP1 ANXA1 CD9 S100A4 PXDN MUC1
